Paper: PMC8422160
Gene lists read by software from the paper's tables and supplementary files (Rummagene). Names were converted to human gene symbols, whatever the organism studied; row order is not kept.

Column: v1.xml-Table_1-Nearest_Gene
Genes (36): ASXL3, BRIP1, C5orf24, CAB39L, CD19, CHRNB1, CLCN3, CRLS1, CYRIB, DNAH17, DYRK1A, FAM171A2, FBRSL1, FCGR2A, FYN, GBF1, KCNIP3, KCNS3, KPNA1, LCORL, MBNL2, MED12L, MEX3C, MIPOL1, NOD2, PAM, RIMS1, RNF141, RPS12, RPS6KL1, SCAF11, SPTSSB, TRIM40, UBAP2, UBTF, VAMP4

Column: v1.xml-Table_3-Gene
Genes (28): BIN3, CAB39L, CAMK2D, CHRNB1, CTSB, DNAH17, FBRSL1, GAK, GCH1, GPNMB, HLA-DRB5, IGSF9B, ITGA8, KCNIP3, KPNA1, MAP4K4, MAPT, MEX3C, PAM, RNF141, SETD1A, SH3GL2, SYT17, TMEM163, TRIM40, UBTF, VAMP4, WNT3

Column: v1.xml-Table_3-Probe
Genes (22): BIN3, CAB39L, CAMK2D, CHRNB1, CTSB, GAK, GCH1, GPNMB, ITGA8, KCNIP3, KPNA1, MAP4K4, MAPT, MEX3C, PAM, RNF141, SETD1A, SH3GL2, SYT17, TMEM163, UBTF, VAMP4
